Source: Rummagene, which extracts columns of genes from supplementary tables. Genes are given as human symbols even where the study used another organism, and not in the table's order.

Genes (106): MAPKAP1, JUNB, PCDHGB6, C1QL4, EGFR, RASA4, MAP2K7, MAPRE1, PCDHGA8, PCDHA13, TBX6, PCDHGB2, JUN, PCDHA1, MMP2, EBI3, ARC, WNT8B, WDR26, PCDHA7, RASGRP2, DDR2, WNT1, PCDH15, PCDHB6, PCDHB10, SPRED3, MXRA8, AKT1, PCDHB7, WNT5A, PCDHGA6, PCDH10, MAP3K4, PI16, PCDHA8, RASL11A, H4C15, PCDHB15, MAP4K1, MAP3K7CL, RASL12, MAPK11, SLX1B, HECW1, COL8A2, WNT11, H2BC4, PCDHGA9, STIMATE, UCN, PCDHB5, TLR9, RASGRF2, PCDHB12, RASGRP1, TBX3, PCDHB2, MAP2K1, CAMKK2, PCDHB16, JUND, FOXP3, UCN3, RASGRP4, RASEF, PCDH12, UCN2, RASAL2, RASD2, DVL1, MAPKAPK5, PCDHA11, PCDHGA4, WNT3, PCDHGA2, PCDH11X, INHBA, MAP3K13, RASAL1, PCDHGB1, MMP9, PCDHGA1, PCDH1, GSTM2, CAMSAP3, WNT16, RASL10B, PCDHGA10, PCDHA10, HTR6, PCDHGA5, FOS, PCDHGA7, PCDHB11, PCDHGA12, CD160, RASGRP3, PCDHB8, PCDHB4, PCDH17, MCEMP1, AMH, PCDHA6, PCDH11Y, PCDHA12
Column: 12943_2025_Article_2253.nxml-Table_2-Gene_id; 12943_2025_Article_2253.nxml-Table_2-Gene_name

Paper: PMC12008900
